Paper: PMC4799875
Gene lists read by software from the paper's tables and supplementary files (Rummagene). Names were converted to human gene symbols, whatever the organism studied; row order is not kept.

Column: MGG3-4-135-s001.xlsx-Supp_Table_S1-Gene
Caption: Table S1. LVNC‐associated genes and variants  Click here for additional data file
Genes (11): MYBPC3, MIB1, LDB3, MYH7, ACTC1, TPM1, DTNA, MYH7B, TNNT2, PRDM16, CASQ2
